Gene lists read by software from the paper's tables and supplementary files (Rummagene). Names were converted to human gene symbols, whatever the organism studied; row order is not kept.

Genes (1074): ABCF1, ABCF2, ABHD11, ABTB2, ADAMTS16, ADARB1, ADIPOR1, ADM, ADO, ADORA2A, ADORA2B, ADRB2, ADRM1, AEN, AFAP1, AFG2B, AGFG1, AHR, AK6, AKAP17A, AKIRIN1, AKIRIN2, ALAS1, ALDH1A3, ALS2, AMD1, AMIGO2, AMMECR1L, AMOTL2, AMPD2, ANGPTL4, ANKK1, ANKRD33B, ANKRD37, ANKRD40, ANXA7, AREG, ARF1, ARF4, ARF6, ARHGAP17, ARHGAP32, ARHGDIA, ARHGEF2, ARHGEF35, ARID3B, ARID5A, ARIH1, ARL14, ARL4C, ARL4D, ARL5B, ARL8A, ARMCX3, ARPC4, ARPC5L, ARRDC2, ARRDC3, ARSJ, ARTN, ASB1, ASB2, ASB6, ATF3, ATF4, ATG101, ATP1B1, ATP6V0B, ATP6V1G1, AVL9, AVPI1, AZIN1, B3GNT2, B3GNT5, B4GALT3, B4GALT5, BACH1, BAG5, BARX2, BASP1, BATF3, BAZ1A, BBC3, BCAR1, BCAR3, BCCIP, BCL10, BCL2A1, BCL3, BDKRB1, BEX5, BHLHE40, BICD1, BICD2, BID, BIK, BIRC3, BLOC1S4, BMP2, BMP4, BNC1, BPGM, BRD2, BRIX1, BTG1, BTG2, BTG3, BYSL, BZW1, C11orf24, C14orf119, C1GALT1, C1orf52, C21orf91, C2CD4A, C3orf38, C6orf62, C9orf72, CA2, CAB39, CACNB1, CAMSAP2, CASP7, CAV2, CBARP, CBX4, CCDC59, CCDC71L, CCDC85B, CCDC86, CCL2, CCL20, CCN1, CCN2, CCND1, CCND3, CCNL1, CCNT1, CCT2, CD274, CD55, CD69, CD83, CDC42EP1, CDC42EP2, CDC42SE1, CDK2AP1, CDK7, CDK9, CDKN1A, CDR2, CDV3, CDYL, CEBPB, CEBPD, CEBPG, CEP85L, CFAP20, CFB, CFL1, CFLAR, CGAS, CH25H, CHAC1, CHIC2, CHMP2B, CHST15, CHST3, CHSY1, CIAPIN1, CISH, CITED2, CITED4, CLCF1, CLDN1, CLDN4, CLDN7, CLDND1, CLK3, CLP1, CMC2, CNKSR3, CNST, COA4, COQ10B, CPEB2, CRK, CSF1, CSF2, CSF3, CSNK1E, CSNK2B, CSRNP1, CSRNP2, CSTB, CXCL1, CXCL2, CXCL3, CXCL6, CXCL8, CYCS, CYP1A1, CYP1B1, CYRIB, CYSTM1, CYTH2, DAP3, DAPP1, DCUN1D3, DCUN1D5, DDA1, DDIT3, DDIT4, DDX21, DDX24, DDX47, DDX5, DEDD2, DENND3, DHRS9, DHX15, DIMT1, DLX2, DMRTA2, DMWD, DNAAF2, DNAH14, DNAJA2, DNAJB1, DNAJB4, DNAJB6, DNAJC2, DNAJC25-GNG10, DNTTIP2, DOK7, DPH3, DPM1, DRAP1, DTX2, DUSP1, DUSP10, DUSP11, DUSP14, DUSP16, DUSP2, DUSP4, DUSP5, DUSP6, DUSP7, DUSP8, DYNLT3, E2F3, E2F5, E2F6, EAF1, EAF2, ECE2, EDN1, EDN2, EEIG1, EFHD2, EFNB1, EGLN3, EGR1, EGR2, EGR3, EHD1, EHD4, EHF, EIF1AD, EIF1AX, EIF1B, EIF3J, EIF4A1, EIF4A3, EIF4E, EIF5, EIF5A, EIF5AL1, EIF6, ELF3, ELOC, ELOVL5, EMC6, EMD, EMG1, EMP1, EMP3, ENC1, ENO3, ENOPH1, EPB41L5, EPGN, EPHA2, EPOP, EREG, ERN1, ERRFI1, ESRRA, ETF1, ETS1, ETS2, ETV3, EXOSC4, EZR, F2RL1, F3, FAM107B, FAM110C, FAM131A, FAM221A, FAM89A, FARSA, FAS, FBXL13, FBXO28, FDX1, FEM1C, FEZ1, FGF2, FHL3, FJX1, FOS, FOSB, FOSL1, FOSL2, FOXC1, FOXC2, FOXD1, FOXE1, FOXL2, FOXP4, FRMD8, FST, FUT1, FXR2, FZD5, GABPB1, GADD45A, GATA6, GCH1, GCLC, GDF15, GDI1, GEM, GFPT2, GFUS, GJA3, GJB2, GJB3, GJB4, GJB5, GNA15, GNL2, GNL3, GPAT3, GPATCH2, GPATCH2L, GPM6A, GRAMD2B, GRPEL1, GRPEL2, GSPT1, GTF2A2, GTF2B, GTF2E1, GTF2E2, GTF2F2, GTF2H2, GTPBP4, H3-3B, HAPSTR1, HAS2, HAS3, HBEGF, HCAR3, HCCS, HDAC2, HDAC9, HDIP1, HES1, HHEX, HIF1A, HINT3, HIVEP1, HIVEP2, HK2, HMGCR, HMGCS1, HNRNPA0, HNRNPAB, HOXA1, HOXD11, HOXD13, HPS5, HRH1, HS3ST1, HSPA13, HSPA1B, HSPE1, ICAM1, ICOSLG, ID1, IDH3A, IDI1, IER2, IER3, IER5, IER5L, IFIT5, IFNGR1, IFNGR2, IFRD1, IGFBP1, IKBKE, IL11, IL1A, IL1B, IL1RN, IL32, IL36G, IL4R, IL6, IL7R, INAFM2, INHBA, INO80B, INPP1, INSIG1, IPPK, IRAK2, IRF1, IRF2BP2, IRF2BPL, IRF3, IRF6, IRS2, ISG20, ISG20L2, ITGB8, ITPKC, ITPRIP, IWS1, JMJD6, JOSD1, JUN, JUNB, JUND, KBTBD2, KCMF1, KCNK1, KCTD10, KCTD11, KCTD5, KCTD6, KDELR2, KDM6B, KIAA0040, KIAA0930, KLC2, KLF10, KLF16, KLF2, KLF3, KLF4, KLF5, KLF6, KLF7, KLHL5, KRAS, KRR1, KRT18, KRT80, L3HYPDH, LARP4, LARP4B, LARP6, LCMT2, LDLR, LGALSL, LIF, LIN7C, LIPG, LMNA, LMO2, LONRF1, LONRF3, LPAR6, LRATD2, LRCH1, LRCH4, LRFN4, LRG1, LRIF1, LRRC4, LRRC42, LRRC8A, LRRC8C, LSM12, LYAR, LYN, LYPLA2, LYSMD2, MAD2L1BP, MAFF, MAFG, MAFK, MAK16, MANF, MAP1LC3B, MAP2K3, MAP3K14, MAP3K8, MAP3K9, MAP7D1, MAPK1IP1L, MAPK6, MAPKAPK2, MAPRE1, MARS2, MARVELD2, MAX, MCL1, MDFI, MDM2, MED17, MEF2D, METTL23, METTL2A, MFHAS1, MFSD2A, MID1IP1, MIDN, MIMS1, MLX, MMD, MOAP1, MOB3C, MOSMO, MPHOSPH6, MPZL3, MREG, MRPL14, MRPS17, MRPS23, MSC, MSMO1, MSX2, MTAP, MTHFD2, MXD1, MYADM, MYC, MYD88, MYEOV, N4BP1, NAA10, NAB1, NAB2, NABP1, NAF1, NAMPT, NANP, NAXE, NCK1, NCOA7, NDEL1, NDUFAF4, NDUFAF5, NDUFV2, NECAP1, NEURL3, NFAT5, NFE2L2, NFIL3, NFKB1, NFKB2, NFKBIA, NFKBIB, NFKBID, NFKBIE, NFKBIZ, NGF, NGRN, NIBAN2, NIFK, NINJ1, NIP7, NKIRAS1, NKX1-2, NKX3-1, NMD3, NME1, NOAZFP, NOCT, NOP10, NOP16, NOP2, NOPCHAP1, NR4A1, NR4A2, NRARP, NRAS, NRBF2, NTMT1, NUAK2, NUDCD1, NUDT4, NUFIP2, NUMBL, NUP153, NUP35, NUS1, NXT1, ODR4, OSGIN1, OSGIN2, OTUD6B, OVOL1, PAFAH1B1, PAK1IP1, PANX1, PAPOLA, PARD6B, PCBP1, PCGF1, PDE12, PDE9A, PDGFB, PDLIM2, PDLIM3, PDP1, PDXP, PEA15, PEDS1, PELI1, PELO, PER2, PFDN2, PHF20, PHF23, PHLDA1, PHLDA2, PICALM, PIGA, PIM1, PIM2, PIM3, PIP5K1A, PISD, PITPNB, PJA1, PLA2G4A, PLAGL2, PLAT, PLAU, PLAUR, PLD6, PLEK2, PLEKHA3, PLEKHG3, PLK2, PLK3, PMAIP1, PML, PMPCA, PNO1, PNP, PNPT1, POFUT4, POLB, POLR1C, POLR1G, POLR1H, POLR3D, POMP, PPAN, PPARG, PPARGC1B, PPAT, PPFIA3, PPME1, PPP1R15A, PPP1R15B, PPP1R18, PPP1R2, PPP1R35, PPP1R3B, PPP1R3D, PPP2CA, PPP2CB, PPP2R1B, PPP2R2A, PPP2R2D, PPP3R1, PPRC1, PPTC7, PRDM1, PRELID1, PRELID3B, PRICKLE3, PRICKLE4, PRKD2, PRMT1, PRMT2IP, PROSER2, PRPF18, PRPF38B, PRR7, PRRX2, PRSS22, PSMA7, PSMC4, PSMC6, PSMD6, PSME3, PTAR1, PTGS2, PTHLH, PTP4A1, PTP4A3, PTRH2, PTS, PTX3, PUM3, PURB, PWP2, R3HDM4, RAB12, RAB18, RAB1A, RAB21, RAB5A, RAB9A, RABGGTB, RAET1L, RALA, RAMAC, RAP2B, RAP2C, RARA, RASD1, RASSF1, RASSF10, RBBP6, RBM34, RBM8A, RCAN1, REL, RELA, RELB, RELT, RGCC, RGS16, RGS19, RHOB, RHOG, RHOV, RHPN2, RILPL1, RIOK1, RIPK2, RLF, RLIG1, RLIM, RMC1, RND1, RND3, RNF114, RNF126, RNF138, RNF145, RNF19B, RNF25, RNF41, RPAP2, RPF1, RPF2, RPIA, RPP38, RRAD, RRAS2, RRP1, RRP8, RRP9, RTKN, RUNX1, RWDD4, RYBP, S100A16, SACK1G, SAMD8, SAP30BP, SAV1, SBDS, SBNO2, SCAF4, SCO2, SDC4, SDCBP, SDE2, SDR16C5, SEC24A, SEMA4B, SEMA7A, SENP5, SERPINA3, SERPINB5, SERPINB8, SERTAD1, SERTAD2, SERTAD3, SETD3, SFN, SGK1, SGPP2, SH2B3, SH2D3A, SH3BGRL3, SH3BP4, SH3TC1, SHISA2, SIK1, SIK2, SIMC1, SINHCAF, SIPA1, SIRAL1, SLC16A3, SLC20A1, SLC25A17, SLC25A25, SLC25A32, SLC25A33, SLC25A37, SLC2A3, SLC2A6, SLC38A2, SLC41A1, SLC52A2, SLC52A3, SLC71A1, SLC7A11, SLC7A7, SLCO4A1, SMAD3, SMIM12, SMIM13, SMIM15, SMIM3, SMNDC1, SMOX, SMURF1, SNAI1, SNAPC1, SNRNP27, SNX16, SNX18, SNX9, SOCS1, SOCS3, SOCS4, SOD2, SOWAHC, SOX13, SOX7, SOX9, SP6, SPAG1, SPATA2, SPATA2L, SPINDOC, SPRED2, SPRING1, SPRR2D, SPRY1, SPRY2, SPRY4, SPSB1, SRA1, SRF, SRFBP1, SRP19, SRSF3, SRSF7, SRXN1, SSH1, ST3GAL1, ST3GAL4, STARD4, STK17A, STK40, STRAP, STX11, STX1A, STX6, STYK1, STYX, TAF13, TAF1A, TAF7, TAP1, TBC1D10A, TBK1, TC2N, TCEAL9, TCIM, TDG, TENT5A, TERF2IP, TEX10, TFAP2A, TFAP2C, TFE3, TFG, TGDS, TGFA, TGFB1, TGIF1, TGIF2, THBD, THBS1, TIAL1, TICAM1, TIFA, TIGAR, TIMM17A, TIMM8A, TINAGL1, TIPARP, TLCD1, TLCD3A, TLNRD1, TLR2, TM2D2, TM4SF1, TMEM102, TMEM156, TMEM161B, TMEM165, TMEM167A, TMEM171, TMEM265, TMEM41A, TMEM41B, TMEM51, TMEM88, TMEM92, TMPRSS2, TNFAIP2, TNFAIP3, TNFRSF10A, TNFRSF10B, TNFRSF10D, TNFRSF12A, TNFRSF1A, TNFSF13, TNFSF15, TNFSF18, TNFSF9, TNIP3, TOB1, TOB2, TOP1, TOR1A, TP53RK, TPBG, TPPP3, TPRA1, TRA2B, TRABD, TRAF2, TRAF3, TRAF4, TRAPPC4, TRAPPC6B, TRIM11, TRIM13, TRIM16, TRIM47, TRIP10, TRIP6, TRMT10C, TRMT5, TRNT1, TSC22D1, TSC22D2, TSKU, TSLIG2, TTC9, TUBA4A, TUBB2A, TVP23B, TWIST1, TXNRD1, TYW2, TYW5, UBC, UBE2B, UBE2D1, UBE2F, UBE2J1, UBE2M, UBE2N, UBE2W, UBL4A, UBLCP1, UBQLN1, UCK2, UFSP1, UGCG, UGP2, ULBP2, UQCC6, URB2, USP12, USP36, USP45, UTP25, UTP3, VASP, VDAC2, VDR, VEGFA, VGF, VPS26C, VPS37B, WBP2, WDR26, WDR33, WDR75, WNT7A, WNT7B, WTAP, WWC1, XBP1, YOD1, YRDC, YTHDF1, YWHAG, ZBED2, ZBTB21, ZBTB7A, ZC3H12A, ZC3H12C, ZCCHC3, ZFAND5, ZFP36, ZFP36L1, ZFPM1, ZIC5, ZMYM5, ZNF121, ZNF217, ZNF267, ZNF326, ZNF345, ZNF35, ZNF394, ZNF410, ZNF513, ZNF562, ZNF57, ZNF593, ZNF597, ZNF598, ZNF639, ZNF706, ZNF800, ZNFX1, ZNHIT6, ZSWIM4, ZSWIM6, ZUP1
Column: 41467_2019_11005_MOESM4_ESM.xlsx-TIGR4vNI-external_gene_name
Caption: strains. In comparison with non-infected epithelial cell cultures, infection with TIGR4 upregulated expression of **1**  Supplementary Data 1

Genes (200): ABTB2, ADRB2, AKIRIN1, AKIRIN2, ANKK1, ANKRD33B, ARHGAP32, ARHGEF2, ARTN, BASP1, BBC3, BCAR1, BCL10, BCL3, BIK, BIRC3, BMP4, BTG3, C21orf91, C2CD4A, CCL2, CCL20, CD69, CD83, CDC42EP2, CEBPB, CEBPD, CFB, CFLAR, CH25H, CHAC1, CIITA, CITED4, CLK3, CSF1, CSF3, CXCL1, CXCL10, CXCL2, CXCL3, CXCL6, CXCL8, CYP1A1, CYP1B1, DAPP1, DCUN1D3, DNAJB6, DTX2, DUSP10, DUSP4, EDN1, EEIG1, EFNA1, EGLN2, EHF, ELF3, EPGN, EPHA2, ETV3, FAS, FOXC1, GADD45A, GCH1, GNA15, GRAMD2B, HAS3, HBEGF, HCAR3, HINT3, HIVEP2, HS3ST1, ICAM1, ICOSLG, IER5, IFNGR1, IFNGR2, IKBKE, IL1A, IL1B, IL32, IL36G, IL6, IRAK2, IRF1, IRF2BP2, IRF2BPL, ITPKC, KIAA0040, KLF3, KLF4, KMO, LOC102723996, LRG1, LYN, MAFF, MAFG, MAP3K8, MFHAS1, MFSD2A, MIDN, MOB3C, MYC, N4BP1, NABP1, NCK1, NCOA7, NEURL3, NFKB1, NFKB2, NFKBIA, NFKBID, NFKBIE, NFKBIZ, NINJ1, NKIRAS1, NKX3-1, NOCT, NR4A1, NRARP, NUAK2, OSGIN1, OSGIN2, PDP1, PELI1, PHLDA1, PIM2, PIM3, PIP5K1A, PLAU, PLEKHF1, PLK2, PMAIP1, PML, PPP1R15A, PRDM1, PROSER2, PTGES, PTX3, RAB9A, RAET1L, RCAN1, REL, RELA, RELB, RGS16, RHOV, RIPK2, RIT1, RLIG1, RND1, RND3, RNF144B, RNF145, SAA2, SAV1, SERTAD2, SGK1, SIX5, SLC25A25, SLC52A3, SOCS1, SP6, STARD5, STX11, TANK, TBK1, TCIM, TGIF1, THSD1, TICAM1, TIFA, TIPARP, TMEM138, TMEM51, TMPRSS2, TNFAIP2, TNFAIP3, TNFRSF10B, TNFRSF1A, TNFSF15, TNFSF18, TNIP1, TNIP3, TRAF2, TRAF4, TRIP10, TSC22D3, TSC22D4, TTC9, TUBD1, TXNRD1, UGCG, VEGFA, ZC3H12A, ZC3H12C, ZFAND5, ZFP36, ZFP36L1, ZNF217, ZSWIM4
Column: 41467_2019_11005_MOESM4_ESM.xlsx-dPLYvNI-ensembl_gene_id
Caption: strains. In comparison with non-infected epithelial cell cultures, infection with TIGR4 upregulated expression of **1**  Supplementary Data 1

Genes (203): ABTB2, ADRB2, AKIRIN1, AKIRIN2, ANKK1, ANKRD33B, ARHGAP32, ARHGEF2, ARTN, BASP1, BBC3, BCAR1, BCL10, BCL3, BIK, BIRC3, BMP4, BTG3, C21orf91, C2CD4A, CCL2, CCL20, CD69, CD83, CDC42EP2, CEBPB, CEBPD, CFB, CFLAR, CH25H, CHAC1, CIITA, CITED4, CLK3, CSF1, CSF3, CXCL1, CXCL10, CXCL2, CXCL3, CXCL6, CXCL8, CYP1A1, CYP1B1, DAPP1, DCUN1D3, DNAJB6, DTX2, DUSP10, DUSP4, EDN1, EEIG1, EFNA1, EGLN2, EHF, ELF3, EPGN, EPHA2, ETV3, FAS, FOXC1, GADD45A, GCH1, GNA15, GRAMD2B, HAS3, HBEGF, HCAR3, HINT3, HIVEP2, HS3ST1, ICAM1, ICOSLG, IER3, IER5, IFNGR1, IFNGR2, IKBKE, IL1A, IL1B, IL32, IL36G, IL6, IRAK2, IRF1, IRF2BP2, IRF2BPL, ITPKC, KIAA0040, KLF3, KLF4, KMO, LRG1, LTB, LYN, MAFF, MAFG, MAP3K8, MFHAS1, MFSD2A, MIDN, MOB3C, MYC, N4BP1, NABP1, NCK1, NCOA7, NEURL3, NFKB1, NFKB2, NFKBIA, NFKBID, NFKBIE, NFKBIZ, NINJ1, NKIRAS1, NKX3-1, NOCT, NR4A1, NRARP, NUAK2, OSGIN1, OSGIN2, PDP1, PELI1, PHLDA1, PIM2, PIM3, PIP5K1A, PLAU, PLEKHF1, PLK2, PMAIP1, PML, PPP1R15A, PPP1R18, PRDM1, PROSER2, PTGES, PTX3, RAB9A, RAET1L, RCAN1, REL, RELA, RELB, RGS16, RHOV, RIPK2, RIT1, RLIG1, RND1, RND3, RNF144B, RNF145, SAA2, SAV1, SERTAD2, SGK1, SIX5, SLC25A25, SLC52A3, SOCS1, SOD2, SP6, STARD5, STX11, TANK, TBK1, TCIM, TGIF1, THSD1, TICAM1, TIFA, TIPARP, TMEM138, TMEM51, TMPRSS2, TNFAIP2, TNFAIP3, TNFRSF10B, TNFRSF1A, TNFSF15, TNFSF18, TNIP1, TNIP3, TRAF2, TRAF4, TRIP10, TSC22D3, TSC22D4, TTC9, TUBD1, TXNRD1, UGCG, VEGFA, ZC3H12A, ZC3H12C, ZFAND5, ZFP36, ZFP36L1, ZNF217, ZSWIM4
Column: 41467_2019_11005_MOESM4_ESM.xlsx-dPLYvNI-external_gene_name
Caption: strains. In comparison with non-infected epithelial cell cultures, infection with TIGR4 upregulated expression of **1**  Supplementary Data 1

Genes (63): ARID3A, CEBPA, CREB1, CTCF, E2F1, EBF1, ELF5, ELK1, ELK4, ESR1, ESR2, FEV, FOXA1, FOXD1, FOXF2, FOXI1, FOXO3, GABPA, HINFP, HLF, HNF1A, HNF1B, HNF4A, HOXA5, INSM1, IRF1, IRF2, JUN, MAX, MEF2A, NFATC2, NFE2L2, NFIL3, NFKB1, NFYA, NHLH1, NKX3-1, NR2F1, NR3C1, NR4A2, PBX1, PLAG1, PPARG, REL, RELA, REST, RREB1, RUNX1, SOX9, SP1, SPI1, SPIB, SRF, SRY, STAT1, TBP, TBXT, TEAD1, TP53, USF1, YY1, ZEB1, ZNF354C
Column: 41467_2019_11005_MOESM6_ESM.xlsx-6B-TF; 41467_2019_11005_MOESM6_ESM.xlsx-23F-TF; 41467_2019_11005_MOESM6_ESM.xlsx-TIGR4-TF; 41467_2019_11005_MOESM6_ESM.xlsx-dPLY-TF
Caption: site enrichment analysis (Fig. 6b, transcription factor binding site enrichment analysis in Supplementary Data **3**)  Supplementary Data 3

Genes (129): ACP7, ADCY5, ADD2, ALOX12B, AMY1B, ASPRV1, AWAT2, BGN, BPIFB3, BTK, BTNL3, C11orf21, C22orf42, C8orf89, CATSPERT, CCL21, CCR3, CD40LG, CD79A, CD79B, CDH16, CHST1, CIITA, CLDN17, CLDN5, COL1A2, COL4A1, COL5A3, CRCT1, CRISP3, CRYAB, CRYBB1, CYP4F22, DBH, DEFB103A, DEFB103B, DIO2, DLX5, DMBT1, DSC2, EDN2, EGLN3, EGR4, ELOVL4, ENDOU, F5, FABP4, FCGR1A, FCN1, FCRL1, FDCSP, FLT1, FN1, FOSL1, GBP5, GJA1, GNAT2, GNLY, GPR31, HBA1, HBA2, HCN1, IGLL5, IL13RA2, IRX4, JCHAIN, KCNF1, KDR, KIAA1549L, KLK12, KRT10, KRT6C, KRT75, KRTAP3-2, KRTDAP, LAIR1, LGALS7B, LMX1A, LTF, MAMSTR, METTL24, MMP12, MPO, MUC5B, MUC7, NLRP10, NR2E1, ODAM, OLIG1, OR1L8, OTX2, P2RY10, PAX5, PDGFRB, PGBD5, PNLIPRP3, PNOC, PRB1, PRB4, PRR4, PRR9, PRSS35, RAMP1, RAMP2, S100A7, SAA1, SAA2, SAA2-SAA4, SCGB3A2, SDR9C7, SH2D5, SIGLEC14, SIRPG, SLC10A6, SLC34A2, SLC38A8, SNURF, SOST, SPARC, STATH, TEK, TGM3, THY1, TMEM158, TPSAB1, TREX2, VCAM1, WNT10B, ZCCHC12
Column: 41467_2019_11005_MOESM7_ESM.xlsx-1foldchange-ensembl_gene_id
Caption: of 162 transcripts among individuals who became colonised (differential gene expression in Supplementary Data **4**)  Supplementary Data 4

Genes (142): ACP7, ADCY5, ADD2, ALOX12B, AMY1B, ASPRV1, AWAT2, BGN, BPIFB3, BTG3, BTK, BTNL3, C11orf21, C22orf42, C8orf89, CATSPERT, CCL18, CCL21, CCR3, CD40LG, CD79A, CD79B, CDH16, CHST1, CIITA, CLDN17, CLDN5, COL11A2, COL1A2, COL4A1, COL5A3, CRCT1, CRISP3, CRYAB, CRYBB1, CYP4F22, DBH, DEFB103A, DEFB103B, DIO2, DLX5, DMBT1, DSC2, EDN2, EGLN3, EGR4, ELOVL4, ENDOU, F5, FABP4, FCGR1A, FCN1, FCRL1, FDCSP, FLT1, FN1, FOSL1, GBP5, GJA1, GNAT2, GNLY, GPR31, GTF2H2, HBA1, HBA2, HCN1, HLA-A, HLA-DPA1, HLA-DQA1, IGLL5, IL13RA2, IRX4, JCHAIN, KCNF1, KDR, KIAA1549L, KLK12, KRT10, KRT6C, KRT75, KRTAP3-2, KRTDAP, LAIR1, LGALS7B, LILRB4, LMX1A, LTF, LY6G6C, MAMSTR, METTL24, MMP12, MPO, MUC4, MUC5B, MUC7, NLRP10, NR2E1, ODAM, OLIG1, OR1L8, OTX2, P2RY10, PAX5, PDGFRB, PGBD5, PNLIPRP3, PNOC, PRB1, PRB3, PRB4, PRR4, PRR9, PRSS35, RAMP1, RAMP2, S100A7, SAA1, SAA2, SAA2-SAA4, SCGB3A2, SDR9C7, SH2D5, SIGLEC14, SIRPG, SLC10A6, SLC34A2, SLC38A8, SNURF, SOST, SPARC, STATH, TAP2, TEK, TGM3, THY1, TMEM158, TPSAB1, TREX2, TRIM31, VCAM1, WNT10B, ZCCHC12
Column: 41467_2019_11005_MOESM7_ESM.xlsx-1foldchange-external_gene_name
Caption: of 162 transcripts among individuals who became colonised (differential gene expression in Supplementary Data **4**)  Supplementary Data 4

Paper: PMC6635362 (part 2 of 2)
